Paper: PMC3438526
Gene lists read by software from the paper's tables and supplementary files (Rummagene). Names were converted to human gene symbols, whatever the organism studied; row order is not kept.

Column: fimmu-03-00276.nxml--Size_MW
Caption: inhibit a broad-spectrum of organisms: Gram-positive bacteria, Gram negative bacteria, and dimorphic fungi. Table **3**  Antibacterial and antifungal properties of chemokinesMemberCXCL1CXCL2CXCL3CXCL4CXCL5CXCL6CXCL7CXCL8CXCL9CXCL10CXCL11CXCL12CXCL13CXCL14CXCL16CXCL17CX3CL1XCL1CCL1CCL2CCL3CCL3L1CCL4CCL5CCL7CCL8CCL11CCL13CCL14CCL15CCL16CCL17CCL18CCL19CCL20CCL21CCL22CCL23CCL24CCL25CCL26CCL27CCL28
Genes (42): CCL1 CCL11 CCL13 CCL14 CCL15 CCL16 CCL17 CCL18 CCL19 CCL2 CCL20 CCL21 CCL22 CCL23 CCL24 CCL25 CCL26 CCL27 CCL28 CCL3 CCL4 CCL5 CCL7 CCL8 CX3CL1 CXCL1 CXCL10 CXCL11 CXCL12 CXCL13 CXCL14 CXCL16 CXCL17 CXCL2 CXCL3 CXCL5 CXCL6 CXCL8 CXCL9 PF4 PPBP XCL1

Column: fimmu-03-00276.nxml--Unnamed_1
Genes (43): CCL1 CCL11 CCL13 CCL14 CCL15 CCL16 CCL17 CCL18 CCL19 CCL2 CCL20 CCL21 CCL22 CCL23 CCL24 CCL25 CCL26 CCL27 CCL28 CCL3 CCL3L1 CCL4 CCL5 CCL7 CCL8 CX3CL1 CXCL1 CXCL10 CXCL11 CXCL12 CXCL13 CXCL14 CXCL16 CXCL17 CXCL2 CXCL3 CXCL5 CXCL6 CXCL8 CXCL9 PF4 PPBP XCL1

Column: fimmu-03-00276.pdf-4-CXCL1
Genes (39): CCL1 CCL11 CCL13 CCL14 CCL15 CCL16 CCL17 CCL18 CCL19 CCL2 CCL20 CCL21 CCL22 CCL23 CCL24 CCL25 CCL3 CCL3L1 CCL4 CCL5 CCL7 CCL8 CX3CL1 CXCL10 CXCL11 CXCL12 CXCL13 CXCL14 CXCL16 CXCL17 CXCL2 CXCL3 CXCL5 CXCL6 CXCL8 CXCL9 PF4 PPBP XCL1
